Gene lists read by software from the paper's tables and supplementary files (Rummagene). Names were converted to human gene symbols, whatever the organism studied; row order is not kept.

Genes (18): AGAP1 CDH13 CDH4 CNTN4 CSMD1 KCNMA1 LRP1B LYN MAML3 MCPH1 NALCN NPAS3 PLAGL1 PRKCE PSMD14 PTPRN2 SKOR2 TMEFF2
Column: v1.xml-Table_1-Gene; v1.xml-Table_2-Gene

Paper: PMC3518380
